Paper: PMC8773395 (part 3 of 4)
Source: Rummagene, which extracts columns of genes from supplementary tables. Genes are given as human symbols even where the study used another organism, and not in the table's order.

Column: 13577_2022_672_MOESM4_ESM.xlsx-PREDICTED_TARGETS_BY_MIRNA-Unnamed_8
Caption: Supplementary file4 (XLSX 143 KB)
Genes (1234): XG FAM135B MYO9A TMEM63C KIAA1958 TAF3 BMPR2 CCDC150 PAX4 PLS3 RHOU GXYLT1 SHISA7 ZEB1 GPATCH8 NBPF12 CNGB1 RAD54L2 GEMIN4 PPP1R1C ANK1 ZKSCAN5 CDCA3 CUL9 KCNC1 ASXL2 KDM3A COP1 KLHL15 MYO5A PRR15 HOXC13 GPSM2 TMF1 CAPRIN2 NBPF20 LIN7B MPHOSPH9 RABEP1 WSCD1 COA5 EHMT1 CLASRP MAP3K9 MTHFD1L NUDT21 PARP3 MAGEL2 ADGB VPS13B ANOS1 ITGB3 RBM8A CEP350 USP14 ZNF608 DUSP10 SMPDL3B TMEM178B PPARG RTL3 DCTD FAM110C SNX10 DBT RAD54B L2HGDH MEIOB SMC4 LSM1 NABP1 KMT2C HOOK3 POTEE STAG1 DCTN1 CCT3 GOLGA6L1 RBAK KIDINS220 PURB TRIT1 PAK2 PICALM GPR108 CDC37 TCF7L2 APLP2 ELP3 COPS2 PPP1R10 GLI2 CCDC180 SH2D4B ARPC5L RAPGEF4 CHML HSFX2 STRIP1 POLD3 TNS3 TPX2 IKZF3 USP1 CARS1 MPHOSPH8 MISO1 ZNRF1 DNAJC16 TMOD4 ILDR2 RYR1 THEM4 SPAG16 ASH1L ZNF142 THRB WWC2 ZNF678 LIN28B MNMIP1 PRMT3 CENPT C1orf21 ZNF19 ADAMDEC1 SAFB DEPDC7 SH3YL1 FTO FRG1 ZNF667 DGKI ARHGAP21 TOP1 PHF3 RNF14 MCCC1 FLT3 UBXN7 CREBRF GMEB2 GOLGA6L2 SPTBN4 APEH ACVR1C XCR1 TMEM43 EXOSC10 GFM1 PCDH9 ATP13A4 PTPRD TEX13B RBFOX2 REV1 MYO18B METAP1 SGMS1 TTC7B ROCK2 SERPINE1 PRLR CTNNA3 SKA3 HAL QRFPR CPEB2 CREG1 TNIK DDX39A TMEM184B RAD23B CDK5RAP3 SKAP1 NME9 GOLGA1 ZBTB18 LARP1 NUP37 SLC8A1 PATE4 ERCC5 E2F6 SPDYE2 HS3ST2 SENP7 SLC7A1 XPC UPF2 ZDHHC21 LMNA ENPP1 MACROH2A1 PDE7B ITPRID1 UBE4B LMO7 KLF7 PAX8 SNX1 RPGR ABCC4 CNTD1 TPST2 ABRAXAS1 OTOGL SSR1 STXBP1 NAB1 FXR1 ATG4C ATP6V1C2 TOGARAM1 SLC9C1 POLQ ZNF638 PPP1R12A UGGT1 KAZN KRT222 SLC2A4 FUT8 F2RL3 PIEZO2 NRG1 HSBP1 DUS2 CLCN3 NCKAP1L ENTPD4 SATL1 CADM1 NSMCE2 BAZ1B TNPO1 DCAF5 SIN3A MARCHF9 POLR3E SNX25 GINS4 SPATA31H1 NRDE2 GSG1L MED23 RRM1 PI15 ACTR10 RASA4 PPP1R21 OTC CFAP91 HIPK2 REV3L OAS3 PNLDC1 PREX2 MTCP1 GALNT15 FNDC3A UPF3B TBC1D8B YAE1 TSLP SEL1L2 ITGB6 OTUD4 EPN3 ZNF75D MAF AFG1L PATL2 IL1RAPL1 NEXMIF FBXL5 SMARCA5 TENT5A CNGA1 ZNF23 IQCB1 CELF2 RAB11FIP5 TSN CBLN3 RICTOR DBF4 ACER2 HTR4 NCAM2 TGIF2LY DST HELB FLI1 TRAF3IP2 MYOZ2 DNAJC27 SPDYE1 PLPPR1 KIF3B STOML3 HUNK ST8SIA1 CASP7 ZBTB37 ENDOU CCDC25 FBXW11 CTNNA1 NFASC CSNK1G1 TNS1 NRN1 USP37 GPR156 PTCD2 SRL CSPP1 SMU1 SMC1A LRRC27 CEP192 NBPF15 SLC39A14 PLD1 FILIP1 ZNF460 ADCY7 STT3B CD83 DDX6 TAS2R14 PPP6R1 HMBS MEX3A SACK1F SLC49A4 MYRIP HACE1 TET2 SDAD1 ZBTB43 CCL25 BICC1 LHX6 VNN2 STIMATE CHCHD3 PRRG4 ZNF501 ARL17B SLTM SF1 RREB1 NEK5 NBPF14 TLK1 CELF5 ALG11 RAF1 HERC4 PCMTD2 DCAF4L1 PFKFB2 PCDH15 ERP29 DRC4 CRYM VPS37A SQSTM1 RND3 ZDHHC5 COL24A1 SAE1 ADCY4 USP13 AGL PIK3IP1 PRKAR1A PREB CSMD2 RASAL2 INTS9 YPEL5 SLC26A3 NASP BRD10 MTARC1 MYO5C CCKAR IBTK ASH2L PTPN11 RNF217 PDLIM7 ZNF721 PARP8 HIF1AN ZFYVE16 AXDND1 COG2 EVC2 RAD1 POLE DNAJC21 LAMC1 AKAP8 BCL2L13 SLC4A1AP PSMD7 GTF2I PDE10A BACE1 GUCY1A1 SERTAD4 SLC41A3 POM121C CHRDL1 CD3G MGAT3 CDK6 NCAM1 FLII HMGXB3 SPDYE3 COX11 PRR14L TTLL7 CHAF1A NEDD4 ORMDL2 MPST SANBR SSBP4 CCL14 ZNF471 POU3F3 TTC14 SLC35G3 GSTM2 LIN52 CCND2 TIGIT GPR26 SLC44A1 GABPB1 MANF RNASE11 ACE2 REG4 C8orf33 DACT2 UTP14C ARMH1 DCAF8L1 A2ML1 CAPS2 ATP6V0D1 DDX11 ZFAND1 HECTD1 NRXN1 ST7L IGFBP3 ZBED8 PIGP RPS6KA5 ANK3 CAGE1 CCAR1 WDFY1 GTF3C3 ACSM2B WASF3 TRIM55 FAM187A YY1AP1 FMN1 VGLL2 PCDH17 CD47 RPP25 CSGALNACT2 DNAJC7 FCRL4 FOXO1 ICE2 FOXP2 MSL1 SLFN5 KIRREL1 ADAP2 DIAPH2 ODF2L KIAA0513 HHIP ZNF317 CMSS1 LRRC49 DYNC1H1 ITPRID2 PRMT9 DNMT1 GBP3 CYFIP2 TRIM38 MAP3K4 ZKSCAN2 RPL7L1 TTL TRAF3 B3GALNT1 ITGA10 GOLGB1 HP1BP3 EHD4 KDM3B GRAMD1B LAYN GNAI3 SEC24D DCDC1 LRRC36 FAM227A MBOAT1 PHLDB1 GPATCH2L SERPINB13 SNX27 EIF4E3 NFIX DLC1 DCAF1 GPR85 SFSWAP STOML1 SPTLC2 KALRN TCF12 MED19 STXBP5L ANKRD34B XRN1 IKBKG CALU KATNAL1 NOL8 PLTP EPHA7 ATP6V1H PAG1 PKHD1 LPP GATA6 DHX57 RGMA SRP72 E2F7 NEUROD1 CHD3 MMS19 EMP2 JAKMIP2 INKA2 TRIM36 CATSPERB SLC11A1 SLC24A2 TAF9B RBP7 ARFGEF2 USH2A CLEC6A BTRC CD300E VPS13A ZNF570 MS4A6A GTPBP8 ARK2C TRIM39 PLEKHA8 OPCML IGFBP5 MTREX DGKB COL11A2 ABLIM3 SLCO1A2 PUS7 ATIC ZNF232 PCDHB12 LSAMP ETNPPL PRDX3 MAPK1IP1L VMA12 EIF2B4 TNFRSF8 FMC1-LUC7L2 SP3 RIDA RANBP17 TSHZ2 SLC6A11 HSPD1 PSMA8 HSP90B1 BID VPS50 RBM25 PPIL3 CEP89 CCDC27 SYT2 POU2F2 LRRC9 RPAP2 GOLGA6L6 CDC42BPA ZNHIT6 UBR1 HMGCR VIRMA IKBKB RGPD1 TLL1 CNNM2 ENAH MDGA2 USP7 SPATA20 BCLAF1 MTFR1L STARD4 LRRK2 ZNF106 KIAA1549L NDUFAF2 DNAI3 CSTF3 DCST1 WDR75 UBALD1 HIVEP2 ZNF618 CLDN12 DCHS2 ARNT CAPN14 FN1 DRC2 TAF6 MECP2 CIPC STON2 TMEM154 BMPR1A CFAP96 NTM THAP2 YWHAH LGSN PPCS ZNF326 ZNF839 DCAF4L2 KCNMA1 GAD1 KPNA1 CNOT4 EDRF1 FCGR2B TRIB1 RBM27 THRA CCL15 RNPC3 JPT1 EIF4G3 TMPPE ZNF605 SPATA17 IGFL3 CLVS2 TSNAXIP1 DNAJC10 USP38 PLXNA4 EEF1AKMT2 SUN3 TANGO6 KBTBD8 THSD7A UTRN CD96 PLA2G4F CHD9 PLOD2 TAFA2 TAF12 AVL9 MIPOL1 ATP2A2 RHOBTB3 PMFBP1 DMGDH DCAF11 ZC3H7A DPF3 INO80 NKX6-1 ASCL1 CDH8 SEC24B ZNF207 PYGO2 UNC80 MED1 BUB1B SMKR1 KMT2E SLC4A10 GFRA1 ERC2 TTC8 BAMBI RNF130 NRAS NUMA1 KDM5A COL6A6 CALCOCO1 MAP3K2 ING3 ZNF223 KIF23 RBSN ATAD2 PIWIL2 GCC2 CREBBP FAU CCDC66 PSME3 ZNF322 DLGAP1 HECW2 PDK1 USP54 ZC3H12B ZNF554 EIF4G1 TMED8 HMGXB4 EXOSC9 PPFIA1 SMARCA2 PHF20 AIF1L COMMD3-BMI1 TRIM66 PLEKHB2 FBXO15 TCAF1 SYT14 BTBD10 FPR3 ATP5PD CHEK1 POU2F1 C22orf39 GRAMD1A PRKG1 LUC7L3 ARID5B MTURN PROSER1 DDX41 TARBP2 MCFD2 RPP14 RGSL1 LONP1 TADA2A BTBD3 NRIP2 PHLDA1 GABPB2 AGO4 MAGI1 WDR62 WNT2B STIM2 PAN3 DMAC1 KIAA1549 CALHM1 CNKSR3 TBL1XR1 PTPRT SETD5 AMOTL1 CAPZB ZNF728 ASCC3 TRPM1 GUCY1A2 AK2 NOLC1 ACSM2A PIK3C3 EEA1 CMC2 PSMA3 MSH6 SYNPO2L TMEM232 MRPL35 PTBP3 PLCE1 NKTR DEPDC4 KIN TPO HNRNPU BIN2 NSD3 BOLA1 ZNF652 SARNP NT5DC4 EXOG NEXN MIS12 RRBP1 RTTN PTK2 ITPR2 CCER1 CEACAM16 TGS1 KPNA5 C6orf62 DOP1A SORL1 CCDC91 GRTP1 URI1 EML5 BRD8 TBC1D32 VGLL3 TSPAN3 ZNF655 ZNF20 CCNL1 C1QTNF7 NBPF11 PCM1 CBLB MLXIP NPNT CALML4 TCN2 SPTBN1 ONECUT2 LDLR YAF2 WBP1L SECISBP2L ELAVL1 GFPT1 ABI2 FAXC KLHL25 CCBE1 FRMD4B SMAD2 AMER1 SMAD4 DCUN1D1 ST6GALNAC3 KIF15 COL4A5 MYO18A MTMR1 CHMP7 TACR2 NIPAL2 MAPRE2 RAET1E ARMCX4 AIPL1 TSC22D3 MUC19 AMOT ST6GAL1 MYH9 C2CD2 PSME2 PPM1F SNX11 WDR3 AQR MCM10 MAT2A N4BP2 NEDD1 A1CF XYLB GRIN2B SMARCC2 ANKRD11 PEDS1 PYURF CACNA1E WDR64 ELP1 UIMC1 NCAPD2 CEP120 PLCB1 CNTN6 IMMT ZNF780B RBM45 SHPRH FAABTP ERG AGAP1 PDZD8 SCAPER TRIML2 NTRK2 ZNF37A IDE CREG2 PDLIM2 ANKRD6 GLYR1 IPO11 DENR EDARADD SPATA13 SUPT16H DNAH3 DNAJC13 TYW3 APBA1 NCOA2 MAPK8IP3 MLLT3 PSMD1 LONRF1 CORO7-PAM16 ATRX SMCHD1 EIF2AK4 LARP7 PLCG1 MARVELD1 C8A CYP2U1 QTMAN PHF20L1 SLIT3 RABL3 HLA-DRA USP6 FSCN3 ZNF704 ERC1 TMEM182 ETF1 GPC6 CEBPZOS LMAN2L ZBTB39 FAM169A SEMA4B POTEM MYLK BCAT1 FMNL3 DNAAF19 TDRD6 ZNF527 CHRM2 AGBL4 AK3 PAM NUDT16 HPRT1 SRSF4 LPGAT1 AICDA DAG1 CHIT1 CDK5RAP2 FES LRRC15 RINT1 HBEGF HHLA2 NSRP1 RALBP1 MSRB3 CBX1 LCA5 PELP1 TSC22D2 DUSP16 ZMYND8 KLHL2 OSBPL6 SMARCA4 IREB2 LRRK1 ARL13B EED CILK1 ATXN7L2 ENC1 BSND PASK TOP2B GPR179 ATXN7 ACP6 LRRC10B GUCA1C SKA2 ARHGAP15 ACTR6 ZEB2 WNT9B ZNF462 FKBP15 NBPF3 CLK3 ZNF229 PCYOX1L COG4 TMPRSS11B KANK4 CKAP2 ILDR1 TWIST1 ZFYVE26 DOCK2 TAMM41 INHBA TMEM231 GABRR1 WWP2 TFCP2L1 APEX2 KCNB1 ATRIP MSANTD4 WDFY4 RASSF6 TDRKH FAM107B TEX14 WASHC4 SCAI ZNF677 DCT ITGA7 TOGARAM2 GPATCH11 NUP155 ASB11 POM121L2 ANK2 INTS8 NCKAP1 FHOD1 ANGPTL4 MZB1 SLC22A13 NEFH HECW1 FAM161A SPAST MAP1B NUP107 RTCA CHUK CDADC1 REXO2 TG ARHGAP28 CAND1 BRD9 ALAD TAB2 RORB TNFRSF19 COBL GDNF CCDC62 CSNK1A1 ATP8B4 WARS2 DEFB132 TCERG1 ZFP90 EPC1 NIN CCDC148 HNRNPA0 RUFY1 TGFA TRPC4 RPGRIP1 ROBO2 PTCHD1 GALNT2 CEP162 PKP2 ULK3 GDF11 WNT3 NOTO PPP2R2C SELENON DNAI2 CLTB KANSL3 USP49 SATB2 PDIK1L STS NEDD9 LRP6 CCDC191 PDZD7 CSRNP3 NLGN4X STON1 PLXDC2 TRIOBP SYCP2L NEK3 NBPF9 CACNG8 RAD51AP1 DRC3 ILK EPRS1 CRNKL1 POTEG CCDC183 RIPK2 ZNF710 TP53BP2 GNAL BEST4 MYO10 RPL13A RBM20 ARRDC3 MYH10 TNRC6B CDH17 ZNF713 CPT1C SETD7 GLS2 CCDC30 GPR158 STRAP C9orf85 ANKRD39 AATF PKD2L1 C10orf62 PHF21A UBIAD1 PHACTR3 BHLHE40 XKRX PRKAB2 RBM6 TMEM132B BNIP1 CTSC GLIPR1 USF3 ZDHHC9 MAP7D2 PHF14 UBR5 AIFM1 ZNF84 EZH2 KANSL1 SART3 KRT80 PKNOX1 SAGE1 WDR87 LMOD1 SPDYA RAB3B MIDEAS PMPCB ZC3H13 TEKT2 CFAP53 DDX21 SLC4A8 RYR3 PLCZ1 SYNE1 BCL2L2 AFTPH UBE2D4 NKD1 IMPG2 SPTAN1 PTPRK SYMPK TAOK1 ZNF276 EPB41L5 MTUS1 KCTD9 PTN DTNBP1

Column: 13577_2022_672_MOESM4_ESM.xlsx-PREDICTED_TARGETS_BY_MIRNA-Unnamed_9
Caption: Supplementary file4 (XLSX 143 KB)
Genes (1219): POLQ GBP3 SPDYA SERPINB13 RND3 PKP2 KATNAL1 CDC42BPA MCM10 PPFIA1 MYH9 TSLP DDX41 CCAR1 TMEM184B ZFYVE16 CPT1C GDF11 FAM135B MED19 NEUROD1 KMT2C MAPK1IP1L VPS50 BHLHE40 MIPOL1 AMOT TSNAXIP1 PPP2R2C DMAC1 DCT NCKAP1L ANK2 UBR5 DEFB132 PHLDB1 THSD7A ARL13B LCA5 F2RL3 STIM2 MAF ZNF232 ZFAND1 YWHAH ITPRID2 IBTK ANK1 POU2F1 TAB2 TRPC4 DDX39A RYR1 NABP1 PTPRK CDK5RAP3 CACNG8 PLCE1 RUFY1 ZNF667 AMER1 CSGALNACT2 ODF2L FUT8 NRAS TRIOBP RASAL2 GABPB2 GSG1L PMFBP1 SELENON CELF5 PLA2G4F ZFP90 LARP1 KLHL25 SSBP4 FOXO1 UBE4B NT5DC4 COMMD3-BMI1 ZBTB18 GPATCH8 SQSTM1 CARS1 TBL1XR1 DDX11 PPM1F RGMA PYURF CDCA3 ASXL2 RORB UGGT1 INTS8 PATE4 RAPGEF4 NCAPD2 LMNA MAT2A ATP6V1H ARL17B DNAAF19 NIPAL2 ACER2 ABLIM3 AICDA CCDC25 MTHFD1L SLC49A4 GABPB1 SKA2 THRB LARP7 NKX6-1 PELP1 BACE1 OTC TEKT2 ARID5B SNX25 MED23 AIF1L QARS1 POTEM ATP5PD RBFOX2 EDRF1 CCDC27 RRBP1 STAG1 HACE1 L2HGDH TANGO6 ITPR2 AKAP8 WDR75 KLF7 BAZ1B HTR4 ILDR1 GPC6 DNAJC10 IL1RAPL1 AFG1L THAP2 MBOAT1 DUSP16 LRRC15 ZNF554 ZDHHC5 POU3F3 BID LPGAT1 HUNK ENPP1 SPDYE3 SNX27 MTMR1 MYO18B ASCC3 LAMC1 UPF3B GPATCH2L PCYOX1L FOXP2 TTLL7 ZNF326 BRD8 TRIM39 NBPF3 AK2 PPP6R1 NUMA1 GOLGA6L2 HSPD1 TMOD4 DUSP10 FCGR2B ZBED8 PROSER1 PRKG1 ENAH EXOG FN1 TNS1 ZBTB43 ATP13A4 ZNF23 CCDC62 XYLB RBM6 MPST MYOZ2 ZNF501 VPS37A RAD23B FBXO15 RPGRIP1 TMPPE ALG11 TCAF1 ANKRD34B MPHOSPH8 GPR158 ZNF652 DCDC1 ATP2A2 ACSM2B EIF4E3 GPR26 DST CLK3 CDK5RAP2 MAP3K9 C2CD2 KPNA1 KLHL15 STOML3 FKBP15 LRRC27 HIPK2 SPTBN4 CNGA1 SMPDL3B ULK3 PAX8 USP14 MDGA2 CACNA1E NIN TAMM41 PTCD2 ZNF638 TNS3 COX11 ZNF19 USP6 MYO5A FNDC3A BRD10 FAM169A DDX6 GINS4 PKD2L1 KIF3B HECW2 TAF12 ACTR10 AGBL4 STON1 PPP1R12A HMGXB4 ELP1 ACVR1C DCAF5 SIN3A ZFYVE26 WSCD1 POM121C ZNF655 TMF1 PLTP MIS12 MSH6 CEP192 DNMT1 PSME3 DACT2 CAGE1 PFKFB2 ANOS1 ETNPPL LUC7L2 POTEG PDZD7 FSCN3 RBSN SARNP EEF1AKMT2 ANKRD11 MTURN DEPDC7 WNT3 CYP2U1 PLOD2 GFRA1 TNRC6B PRKAB2 PHF3 ELAVL1 KIN CEP120 MSL1 TPX2 SPATA31H1 CDH8 IGFL3 ITGA7 DNAJC27 PTBP3 XPC SHPRH MYLK KDM3A RGSL1 MCCC1 MARVELD1 PIWIL2 PSMD7 FLI1 NASP ATP6V1C2 CNTN6 WDR87 TET2 CHAF1A GTF3C3 SETD5 PIK3IP1 FAM110C ZKSCAN2 C8orf33 GAD1 REV1 ATRIP EDARADD SRL LMOD1 DCUN1D1 TTL COL4A5 RBP7 UBALD1 KIDINS220 ZNF471 CCDC191 KLHL2 CHCHD3 ZEB1 PARP3 NEFH EZH2 CEP162 LRRC49 MAGEL2 SUN3 CD83 ADCY4 ASB11 DPF3 ERC1 NRDE2 CBLN3 ARMCX4 MAP3K4 OTUD4 TPST2 CCDC183 SLC22A13 N4BP2 ANGPTL4 FCRL4 SLC26A3 AIFM1 PAX4 BCAT1 SEMA4B GLI2 MEX3A SCAI CDC37 RBM45 NCAM2 C9orf85 ALAD NKTR KMT2E CFAP53 LAYN SNX10 RHOBTB3 INKA2 NME9 CREBBP AGAP1 RREB1 ZNF677 CPEB2 CHUK BICC1 C10orf62 RAD51AP1 OAS3 APLP2 NUDT21 BIN2 PAG1 SLC6A11 SAGE1 INHBA HAL CUL9 UTP14C SRSF4 ATXN7L2 BCL2L13 CEBPZOS MTUS1 CREBRF PHF14 RBM25 HIVEP2 SYT2 RPGR TOGARAM1 TCF7L2 HP1BP3 PLEKHB2 PDIK1L ADGB TRIM66 USP38 APEH NTM MYO9A COL6A6 MANF COA5 COL11A2 GFM1 MARCHF9 PTPN11 DLC1 WDR3 CLTB CAPN14 PDLIM2 DNAJC7 RTL3 CIPC NEK3 CHML REG4 CFAP206 TMEM43 ERC2 SPAG16 VNN2 CCDC30 DGKI TNIK POLE MTREX SKA3 DCAF4L2 CNOT4 NKD1 SLTM PPCS EPN3 EPRS1 DCTN1 GABRR1 LDLR AVL9 HMGXB3 HPRT1 PI15 TRIB1 USF3 ZDHHC21 TBC1D8B TAFA2 SLC2A4 GUCA1C ARHGAP28 SRP72 CLCN3 BEST4 STS STXBP1 DOP1A EXOSC10 MECP2 CCBE1 DCAF8L1 TRPM1 RRM1 SLC35G3 ZNF618 WASHC2A AMOTL1 ASCL1 SLC24A2 PTN VGLL2 TGIF2LY RPS6KA5 SCAPER TMEM154 SEC24D TFCP2L1 TAF9B MUC19 ASH1L COPS2 ROCK2 TTC14 PPP1R10 SLC44A1 ZEB2 TG TACR2 ST6GALNAC3 SP3 MAP7D2 ZNF839 JPT1 VMA12 SYNPO2L B3GALNT1 HLA-DRA UNC80 CEACAM16 ILDR2 DAG1 XG PAM IKZF3 GCC2 DIAPH2 NCAM1 SNX11 USP54 PRMT9 ZNF710 HHLA2 POLR3E TCN2 KDM5A SGMS1 FAABTP MYO18A DNAI3 PCDHB12 SFSWAP CLEC6A CFAP91 ACP6 USP13 HERC4 TAF6 SECISBP2L GRAMD1B GPSM2 TMEM63C MTFR1L RANBP17 ITPRID1 PIGP SMARCA5 EPHA7 RICTOR COG4 GMEB2 E2F7 USH2A COP1 DOCK2 NCOA2 E2F6 CALU SMC1A DCAF11 LRRC9 SPTLC2 ATIC MYH10 WDFY4 FAM187A PLCZ1 IMPG2 CAPZB RPL7L1 DCST1 SMKR1 THEM4 TLL1 EML5 GRAMD1A HMGCR AGO4 MLLT3 ARK2C SPTBN1 IKBKB PAN3 ERG TMED8 SEC24B DNAJC13 PRR14L BOLA1 RAF1 RPP14 ADAMDEC1 FAM227A WDFY1 WNT2B CRYM UBXN7 NRG1 CILK1 FILIP1 ASH2L TBC1D32 PPARG CHRM2 TTC7B KIAA1549 HHIP NTRK2 BTBD3 GPR85 SLC4A8 RALBP1 SKAP1 HECW1 LRRC36 CALHM1 CCL25 CKAP2 KCTD9 KDM3B OSBPL6 DRC3 TSC22D2 RAD54L2 ATP6V0D1 CEP350 DUS2 PMPCB ATAD2 KRT80 PAK2 CCNL1 GATA6 RASSF6 SMAD2 MYO5C CYFIP2 ZC3H13 MLXIP TRIM36 AGO1 RAET1E TNFRSF19 CORO7-PAM16 PIK3C3 GDNF C1QTNF7 ZMYND8 DCTD DENR TCERG1 CREG2 ADAP2 GLIPR1 STOML1 SPAST FXR1 ZNF721 CMSS1 LONRF1 LRRK2 WWC2 CNTD1 SYMPK MAP3K2 NSD3 YY1AP1 PRMT3 BNIP1 KCNB1 INO80 RAD54B PCMTD2 TTC8 CCER1 SLIT3 BCLAF1 SENP7 CNGB1 COL24A1 CDADC1 PSMA3 XCR1 MYRIP SAE1 CSPP1 NOLC1 PLPPR1 HIF1AN ZNF106 GALNT15 PLXDC2 ZNF678 CDH17 ZNF75D SYCP2L MISO1 FHOD1 NEDD4 KANK4 TSC22D3 ENTPD4 ACE2 TWIST1 ZNF704 PHF21A FAU PDZD8 GPR108 QRFPR ACTR6 EPC1 ATP8B4 ATXN7 CD3G TNPO1 ZNF605 HNRNPA0 KIAA0513 NPNT PLCG1 ZNF84 GNAI3 ANKRD39 RBM20 TSN ZC3H7A PHF20 CBX1 USP1 CCDC66 SANBR BMPR2 WASHC4 ZNF608 AK3 EIF4G3 BRD9 MED1 ZNF460 TGS1 DCAF1 RIDA UBE2D4 RGPD1 A2ML1 THRA FAM161A PKHD1 CLVS2 STIMATE HS3ST2 NAB1 NEXN RNF14 WNT9B PATL2 SETD7 SF1 GFPT1 NEDD1 AIPL1 PUS7 PTPRD SH2D4B C22orf39 DYNC1H1 POLD3 ZDHHC9 EHD4 XKRX CAND1 MSANTD4 GLYR1 DLGAP1 ELP3 SYNE1 PSMA8 ZNF317 STON2 NUP107 RABL3 PREX2 USP37 FRG1 OTOGL CBLB IREB2 SNX1 DCAF4L1 USP7 EIF2AK4 SDAD1 ARFGEF2 WDR62 TDRKH CCDC148 VGLL3 SATB2 NOTO DBF4 PDE10A LONP1 ZNF570 MMS19 LSM1 TEX14 TMPRSS11B TAF3 KCNMA1 PLD1 YAE1 DNAH3 AFTPH ADCY7 TOP1 SERTAD4 TARBP2 CNKSR3 DNAI2 PDE7B ATG4C TSHZ2 BAMBI TMEM182 FLII GUCY1A2 IPO11 GTPBP8 NSMCE2 PURB POTEE PIEZO2 VIRMA GOLGA1 TMEM231 KIF23 PLCB1 NOL8 MTARC1 CALCOCO1 HBEGF EIF2B4 FPR3 GALNT2 CCDC180 SMAD4 HSBP1 HELB UBR1 RHOU TIGIT LMAN2L SHISA7 APEX2 BCL2L2 PPIL3 TSPAN3 STRIP1 TMEM232 RAB11FIP5 PSMD1 URI1 KIAA1549L NRN1 SACK1F FAXC COG2 NUDT16 SPTAN1 CRNKL1 RYR3 UTRN CHD9 NEDD9 CTNNA3 ARNT PRDX3 SSR1 CHMP7 GEMIN4 ZNF462 PPP1R21 SATL1 ZKSCAN5 MACROH2A1 HDGFL2 PASK CDK6 NUP37 ARRDC3 MRPL35 REV3L APBA1 ST6GAL1 NDUFAF2 TRIT1 DHX57 ARHGAP15 EHMT1 LIN52 VPS13A POU2F2 PRR15 GPATCH11 SLC8A1 EED SUPT16H GOLGB1 BMPR1A SMCHD1 DEPDC4 DTNBP1 EIF4G1 ATRX MAPRE2 RBAK AQR OPCML HOOK3 RAB3B MSRB3 PHLDA1 CD300E SLC11A1 KANSL1 PDK1 UIMC1 UPF2 METAP1 SMU1 ZNF780B RNF130 LSAMP WBP1L CENPT FRMD4B CD96 LHX6 HNRNPU ENC1 SAFB NFIX ITGA10 CSMD2 SMARCC2 IDE TP53BP2 PLXNA4 PICALM HOXC13 GLS2 SPDYE2 XRN1 BTBD10 PSME2 ONECUT2 MAPK8IP3 AGL ZNF20 BUB1B MAP1B DRC4 MPHOSPH9 LBHD1 ZNF207 PHF20L1 SLC4A1AP PLS3 UBIAD1 NRXN1 FBXL5 MS4A6A ORMDL2 CCKAR PREB GPR156 ZNF142 NRIP2 HSP90B1 RPAP2 GNAL STARD4 ERP29 KALRN GRTP1 ING3 CLASRP KIAA1958 PNLDC1 PCDH15 ABRAXAS1 FMNL3 SLC41A3 WDR64 LIN28B CAPRIN2 ST8SIA1 PLEKHA8 TRAF3IP2 PTCHD1 DBT TOGARAM2 SLC39A14 PCM1 SART3 BSND NCKAP1 TRIM55 SLFN5 CCDC91 ZNF37A STT3B ZNHIT6 TAOK1 CREG1 ARHGAP21 NLGN4X GSTM2 GRIN2B CASP7 KAZN CADM1 DCHS2 TMEM132B KIRREL1 COBL SMARCA2 DNAJC21 ZC3H12B TLK1 DMGDH FTO ERCC5 NEXMIF ANK3 ACSM2A CEP89 JAKMIP2 SLCO1A2 CTSC SYT14 TENT5A SEL1L2 ZNRF1 CSNK1G1 LRRK1 DNAJC16 RASA4 PARP8 RAD1 FAM107B FBXW11 YAF2 LUC7L3 MTCP1 LRP6 SLC9C1 CAPS2 YPEL5 TPO CCT3 DDX21 TMEM178B MNMIP1 ZNF527 HMBS CTNNA1 LMO7 RABEP1 KIF15 FLT3 C1orf21 RNF217 PTPRT CSRNP3 CHD3 ANKRD6 BTRC SORL1 NEK5 ABCC4 PKNOX1 ST7L RNPC3 SERPINE1 SLC7A1 QTMAN CSTF3 A1CF MIDEAS KCNC1 FMN1 ARPC5L RPL13A HECTD1 KIAA2012 SPATA20 RPP25 MAGI1 EXOSC9 LGSN ITGB6 IMMT ZNF276 SMARCA4 TDRD6 PCDH17 NFASC STXBP5L FES GUCY1A1 LRRC10B CNNM2 ARMH1 TRAF3 INTS9 TRIM38 ZNF713 PTK2 LIN7B AXDND1 PRKAR1A POM121L2 PCDH9 NSRP1 ZBTB37 IGFBP3 AGO3 DGKB C8A TYW3 USP49 VPS13B LPP TNFRSF8 SPATA17 SPDYE1 EMP2 CSNK1A1 CMC2 WARS2 PHACTR3 STRAP MZB1 CD47 ZNF322 CCDC150 SH3YL1 MGAT3 ICE2 CLDN12 KPNA5 GXYLT1 ENDOU CALML4 ZNF728 PRRG4 TRIML2 CHEK1 EVC2 ZBTB39 ETF1 CHIT1 CHRDL1 MCFD2 RBM27 CATSPERB KANSL3 SLC4A10 PYGO2 TCF12 PDLIM7 IQCB1 KBTBD8 PEDS1 EPB41L5 RTTN NUP155 REXO2 C6orf62 RINT1 SPATA13 CFAP96 WWP2 DRC2 WASF3 RIPK2 PRLR SMC4 TOP2B MEIOB EEA1 ILK ABI2 MYO10 CCND2 PPP1R1C IGFBP5 TGFA RTCA CELF2 TEX13B ROBO2

Column: 13577_2022_672_MOESM4_ESM.xlsx-PREDICTED_TARGETS_BY_MIRNA-Unnamed_12
Caption: Supplementary file4 (XLSX 143 KB)
Genes (107): MTURN PCDH17 CUL3 NAA15 STC1 WWTR1 HNRNPA2B1 ZFHX4 ATXN7 MAP3K20 ARPP19 CEP41 USP31 LEMD3 CHSY1 HOXC12 XPO1 CNNM3 KMT2C SLC8A1 TBC1D3G EIF4E PHLDA1 HNRNPA0 CAP2 GLCCI1 EZH2 TPM1 SOX5 PPM1B CASK FOXG1 TSC22D3 PSIP1 TRAF3 ZMYND8 CELSR3 MTPN SURF4 FOXP1 EGFR SLC39A6 CRH TRPM7 CUX2 DNAJC10 TNPO1 REPS1 KDM7A SMYD4 EIF5A CREBRF MSI2 TTC39C ACVR2B KCNH8 SERTAD4 BNC2 MORF4L1 NOVA1 WDR44 PBX1 NPAS4 LCOR SRF GOLGA7B WNK3 ZMYM2 LRCH1 FAM168A PPARGC1B SMAD7 PDE11A CAPRIN2 TLK1 MDGA2 PIK3R3 GNAQ TBR1 TAOK1 RAP1B RHOXF2 PRP4K CCDC71 NEXMIF ZNF462 TEX30 ZXDB ZNF148 APPBP2 NFIA GLI3 NCAM2 SRSF12 C3orf52 CLEC12A SSBP2 METAP2 EFNA5 CDK12 RBM33 FOS MARCKS TBL1XR1 ZRANB1 AFF2 ARFGEF2

Column: 13577_2022_672_MOESM4_ESM.xlsx-PREDICTED_TARGETS_BY_MIRNA-Unnamed_13
Caption: Supplementary file4 (XLSX 143 KB)
Genes (105): PIK3R3 LRCH1 XPO1 RBM33 NEXMIF BNC2 CREBRF HOXC12 LCOR APPBP2 ZMYND8 STC1 SERTAD4 KMT2C CNNM3 TRPM7 GLCCI1 SMAD7 ACVR2B TEX30 SRSF12 MAP3K20 MTPN EZH2 NOVA1 KDM7A ZFHX4 GNAQ CELSR3 LEMD3 TRAF3 GOLGA7B SOX5 CAPRIN2 HNRNPA0 EIF4E SLC8A1 SURF4 MTURN EFNA5 TBL1XR1 TPM1 CUX2 PSIP1 PPARGC1B PHLDA1 PRP4K ZRANB1 HNRNPA2B1 NCAM2 FOXG1 METAP2 FOXP1 PBX1 EGFR GLI3 ZXDB CRH TLK1 SLC39A6 FOS ZNF462 CCDC71 SRF NAA15 AFF2 NFIA MORF4L1 CAP2 ZNF148 WDR44 CDK12 ZMYM2 TSC22D3 SSBP2 CUL3 ARPP19 EIF5A WWTR1 SMYD4 RAP1B WNK3 TAOK1 TBR1 ARFGEF2 CLEC12A PPM1B RHOXF2 CEP41 KCNH8 FAM168A MDGA2 PDE11A ATXN7 NPAS4 TTC39C CASK TNPO1 USP31 CHSY1 DNAJC10 MSI2 C3orf52 PCDH17 REPS1

Column: 13577_2022_672_MOESM4_ESM.xlsx-PREDICTED_TARGETS_BY_MIRNA-Unnamed_16
Caption: Supplementary file4 (XLSX 143 KB)
Genes (428): SEC23A MBOAT2 IREB2 DARS1 CYP51A1 RAB10 CNTN3 ATXN7L3B CPSF6 GPR75 FAM76B WDR19 IBTK FSD1L MRGPRX2 SOX15 CSNK1A1 IGF1 TRIM24 MOSMO RICTOR TDRD6 CCDC138 WDR33 ZNF557 DSTN CHUK ANGPT2 NOTCH2 NABP1 VEGFA TMEM212 EREG CDKN2AIP PTAR1 ZNF23 FRA10AC1 SKAP2 DCP2 LYZ CENPP CLYBL PHIP SNRK FZD4 ELAPOR2 TTC8 CLDN10 VRK2 CUL2 ZNF627 KLF12 FBXL3 ERC2 RSBN1L DBT NARF TPBG GFRA1 ZNF292 PSG5 NRK ZNF462 TBCK ASAH1 COPS8 INPP4A MYBL1 MCIDAS GPAT4 RNF169 RETREG1 RBM27 LRP6 WDFY3 FBXO11 BRWD1 ZNF620 ZBTB7C DUSP9 FOXR2 RBFOX1 PAX3 DAAM1 FLRT2 CPEB1 BRMS1L SCFD1 NUFIP1 CALB1 DIS3 MPP7 EFNA5 AGFG1 DACT1 BZW1 TENM1 ZEB1 IGF1R CSRNP3 POLD3 PLEKHG1 MIER1 TMEM147 MCUB GPR173 TMEM260 SERBP1 NFIB CSTF3 CFAP90 PHYHIPL CYP2R1 ZGRF1 TMEM126A SNX18 LDLRAD3 BTBD1 TNFSF15 RASGRP1 PPP1R10 MAP3K2 IKZF2 RNF111 MKLN1 PI4K2B GOLGB1 PGRMC1 MORN5 SPAST ZFC3H1 PLPP6 CELF2 ZBTB25 SCX ARID1B CORO2A PGM2L1 RPS6KA3 GCC2 TMEM170B RPA1 OIT3 COL23A1 SKIL CCDC91 AGL SOX7 HOXC13 FAM135A TOX4 MARK1 RANBP17 PSMD1 ADAM22 INHBA UNC13C COL11A1 SMIM12 RUNX1 MYOM1 SLC30A1 EIF4A2 ZNF532 GRM3 ZFR ZNF280C PGRMC2 SMARCC2 PURA MOK NDC1 ZBTB5 ATE1 ADD3 DCUN1D1 NCOA7 NAP1L5 CD1E ZNF148 HLTF ZYG11B PPP1R3D TMOD3 DHX57 KDM3B GAP43 INO80D TNRC6A SUMO3 UFL1 MAP3K20 WDR35 ERI2 CACNA2D1 VMA22 DISP2 TMBIM6 TMEM255A TAF8 POU2F1 LCOR ADGRL4 IL24 CNST PACSIN2 NUTM2D CCDC39 REPS2 EPS15L1 AVL9 TMEM168 SAR1B UTP23 FAM9C GABPA BRINP3 DCAF4L1 NOVA1 HOXA3 SMAD2 RFK NKIRAS1 WWP1 VEZF1 TAF4 EIF5 TSPYL5 ZNF621 NAA16 RIMKLA RLIG1 XPO4 YWHAE ARID4A TNFSF13B DLGAP2 MARF1 TMEM87A E2F3 TSC22D2 CLIP4 ADPRS ANGPT1 LRRC19 EPRS1 PER3 PTGS2 LARP7 HOMER2 IPMK CNOT6L WDR26 SHROOM4 LHX4 PRKD3 MACO1 NUTM2G PHF6 ZZZ3 FABP7 SPRY2 ABI2 TTC39B XPO1 ARL5B PIGF LNPK RRP15 SMARCA4 PTPN2 WAPL POU4F1 INTU RYK FAM124B KCNH5 TENT4B ARSK CETN3 KDM7A EPS8 TCF20 PCSK5 MAPRE1 EPHA5 CCDC66 CNPPD1 TTLL5 CCNC CCNT2 CDC27 BBIP1 ELAVL4 CYP17A1 PDCD6IP SMU1 MOB4 TRIP12 CSNK2A2 PIK3C2G PLRG1 STAM2 TOX3 SP3 TENT2 PDK1 GRIK2 ITPR1 HDAC9 NAA15 LAMC1 STX7 GPR82 BACH1 CHD7 TES NDST3 RORA TMEM184C HDIP1 ZNF644 RNF139 SLC8A1 ETV3 VBP1 TMED2 AZI2 UPF1 SERTAD2 GSDME ICE2 PKHD1 VPS50 GLCCI1 CCN6 CAMK2G ROBO2 CHMP2B ETV1 COPS2 MCTP2 HAT1 YTHDC1 FAM8A1 TRA2B RYBP PLPPR1 HECTD2 ABCC9 ZBTB8B NOL8 CASD1 IGF2BP2 XPOT PAPPA PKN2 ITGA6 ARHGEF10 ARMC10 NFAT5 DMTF1 POU6F1 DEPDC4 IRS2 SNAI2 MTMR6 BCLAF3 NAA30 PLAG1 FANCF CPD TIMP3 PDZRN3 CDK13 EEF1AKMT2 NSD2 DGKB RPA2 CD47 YWHAB INTS8 CXXC4 FGD4 OSGIN2 MTM1 SKP1 TRMT11 TMEM232 NR3C2 ANKRD17 SUPT6H RELN LCP2 CDCA7L FRK ZFP37 MKRN3 DR1 RORB C3orf70 SMOC2 PNN DNAH5 ZCCHC4 CDKL3 TNPO1 KCTD4 HHIP TLK1 UBA6 RAI1 NEGR1 REV3L ADAT2 IKZF5 TRIM52 ANKS1B RAB14 SF3B1 GK5 CHD2 TMED8 PTK2 AFF1 HERC4 GPRIN3 SOX5

Column: 13577_2022_672_MOESM4_ESM.xlsx-PREDICTED_TARGETS_BY_MIRNA-Unnamed_17
Caption: Supplementary file4 (XLSX 143 KB)
Genes (427): CCN6 IKZF5 CSNK2A2 KDM3B SMOC2 LNPK MTM1 ABCC9 TMEM255A NSD2 SERBP1 BCLAF3 RAB14 GK5 PKHD1 SKP1 RNF169 PGRMC1 NEGR1 INTU IBTK NFAT5 EPS15L1 PNN MKRN3 RNF139 RICTOR PTGS2 ZNF292 NUFIP1 DNAH5 CNST TNPO1 CHD7 UPF1 VEGFA CDK13 NKIRAS1 CPEB1 TIMP3 DGKB SNX18 NOTCH2 ROBO2 TENT2 PGM2L1 CYP51A1 UTP23 UNC13C RORA GLCCI1 ZNF462 TAF8 GPAT4 TDRD6 NRK XPO1 RNF111 SNAI2 BTBD1 WWP1 TTC39B ICE2 TMED8 CACNA2D1 DMTF1 MOSMO DCUN1D1 TRIM24 PHYHIPL RRP15 FRK PLEKHG1 BBIP1 TRIP12 PHF6 IGF1R INPP4A PAPPA CXXC4 IPMK ERI2 FRA10AC1 PPP1R10 TMEM168 PLRG1 FOXR2 TTC8 REV3L IKZF2 ZNF532 LYZ ZCCHC4 ARHGEF10 WAPL EEF1AKMT2 CPSF6 STAM2 SP3 TPBG RLIG1 RBM27 XPO4 SLC8A1 LCOR ZNF280C TRMT11 FAM9C GAP43 AGFG1 ZYG11B HOMER2 SMARCC2 LARP7 TES EPHA5 VPS50 DLGAP2 CAMK2G BRINP3 RFK UFL1 PACSIN2 DUSP9 ZFR SCFD1 PLAG1 GSDME MTMR6 MORN5 ADAM22 MARK1 POLD3 ZNF148 MCTP2 RELN NOVA1 ARL5B CDKN2AIP TMEM260 DISP2 TENM1 ZFC3H1 PGRMC2 TMEM147 DHX57 ZEB1 CENPP FAM135A ANGPT1 MYBL1 DEPDC4 HECTD2 PI4K2B ANKS1B PPP1R3D PDZRN3 ARID1B RAI1 AGO4 TLK1 FSD1L PSG5 C3orf70 CPD SPRY2 ARID4A MYOM1 TOX4 TNFSF15 SERTAD2 CNTN3 SUPT6H RYBP TAF4 PLPPR1 CHUK SKIL RORB ZFP37 TSPYL5 AFF1 BACH1 DARS1 PKN2 FABP7 ZNF627 CCNC MKLN1 BRMS1L WDR33 UBA6 MCUB PTAR1 E2F3 LRRC19 TMEM126A HOXA3 HERC4 ZBTB25 WDR26 INHBA GRM3 HDIP1 ATE1 WDR35 RPA2 GABPA EPRS1 MBOAT2 REPS2 FZD4 RUNX1 MRGPRX2 TMEM212 KLF12 NDC1 PRKD3 COPS8 CDKL3 ARSK TOX3 CCDC66 VMA22 ERC2 ZBTB5 GPR173 PURA ABI2 NARF SMIM12 PTK2 FAM76B CSNK1A1 NAA15 PTPN2 RPS6KA3 HAT1 DCAF4L1 MARF1 MAPRE1 SPAST HLTF TRA2B WDR19 SMAD2 NAA16 PAX3 NOL8 ZZZ3 SKAP2 CALB1 IRS2 MCIDAS HOXC13 ITGA6 NDST3 IGF2BP2 ASAH1 MACO1 FBXL3 CYP17A1 PDCD6IP CDCA7L IREB2 CHD2 ZNF557 MAP3K2 RANBP17 CLYBL TENT4B STX7 ITPR1 FBXO11 GFRA1 NAP1L5 DR1 IL24 TMED2 INTS8 ZNF620 ZGRF1 GPR82 NUTM2D VBP1 EFNA5 CNPPD1 PHIP ADD3 DCP2 LCP2 TRIM52 KCTD4 NABP1 NR3C2 SMU1 CSRNP3 CYP2R1 FGD4 PDK1 ANKRD17 ADPRS PER3 SMARCA4 COL23A1 SHROOM4 TMEM170B ADAT2 RPA1 CD1E ZNF644 MIER1 SAR1B CCNT2 EREG PCSK5 COPS2 YWHAB FAM8A1 FANCF LHX4 TMEM184C DBT RIMKLA CLDN10 GPRIN3 POU2F1 ARMC10 DSTN CCDC138 COL11A1 AVL9 BRWD1 ATXN7L3B SF3B1 OIT3 XPOT DAAM1 GRIK2 RASGRP1 CELF2 GOLGB1 MOK NCOA7 PIGF TNFSF13B YTHDC1 HDAC9 CNOT6L CLIP4 VRK2 CFAP90 CSTF3 DACT1 ANGPT2 RETREG1 CASD1 SUMO3 IGF1 TBCK AGL TCF20 ETV1 SNRK WDFY3 ETV3 FLRT2 SOX7 CDC27 GPR75 RSBN1L TTLL5 CUL2 GCC2 RBFOX1 BZW1 EIF4A2 ZNF23 NFIB KCNH5 TNRC6A PSMD1 TMOD3 ZNF621 SEC23A ZBTB7C MAP3K20 PLPP6 INO80D YWHAE CORO2A KDM7A ELAVL4 DIS3 CD47 PIK3C2G MOB4 HHIP NAA30 CHMP2B ADGRL4 VEZF1 ZBTB8B POU6F1 NUTM2G LAMC1 TMBIM6 SOX15 MPP7 EIF5 POU4F1 LDLRAD3 SLC30A1 AZI2 LRP6 SOX5 TSC22D2 OSGIN2 ELAPOR2 CETN3 RYK TMEM232 RAB10 FAM124B CCDC91 TMEM87A EPS8
